Gene lists read by software from the paper's tables and supplementary files (Rummagene). Names were converted to human gene symbols, whatever the organism studied; row order is not kept.

Genes (1255): GGT5 TAFA1 TMEM204 GAS7 EVA1A MAML2 PRKCA NACC2 PNLDC1 PHGDH CACNG7 C16orf78 BMP5 TBC1D5 DUS2 TRABD2A FAM13C STEAP1B XIRP2 ADGRE1 MLIP PTPRN2 IFNA7 LIAT1 CAPZA3 RASGRP2 OR6S1 UGGT2 KRT78 VPS9D1 CDH18 TLE1 CLDN1 PCSK5 NELL1 OLFM3 NPAS2 KRT8 TMEM123 DPY19L2 DENND5A NUP50 ADGRL3 GOLGA6L1 KRTAP4-6 GSTM2 ANP32D IFI44L RREB1 UMODL1 CDH9 GJC3 COL11A1 TGFBR2 SBSN ANKRD1 PRSS58 ITIH5 TMEM229B BNIP3L TLR6 LDHB ZPLD1 NKAIN2 BARX1 NCAM2 CREBBP EPHB3 LHFPL7 ZHX3 HMGN4 RNF157 STPG2 TAB1 KLF9 DHRS3 LAMC2 CACHD1 CREB3L1 PLXNA4 SPPL2A SPANXN2 PLAC8 EPHA7 OLFML2B ZNF556 PIWIL1 MFAP2 SEMA3E OLFM2 ADAMTS18 SV2B CFAP299 NXPE2 PCDH15 GRIK1 CEP70 DIDO1 TMEM255B GRIP1 SNPH COL18A1 CPA2 PPL CIB4 ADGRG6 ELOVL6 DPYSL4 MGST1 GIPC3 SCAND3 TAS2R38 IFITM3 NUP62 NRN1 KLHL29 XBP1 ATP1B4 PTPRR CD36 ZSWIM5 SARDH RALGPS2 RPH3AL SERPINB6 ACSS3 KLHL10 NEXMIF TMEM179 CAND2 OR2T3 H1-7 P2RY6 CNN3 HCN4 ZC3H12B ZNF804B SLC22A31 TAS2R43 FSD1 HMGCLL1 COL4A2 SLC25A48 SORBS3 FIGLA CDS1 SYNDIG1 TMEM163 DOCK1 NEUROG3 SEMA3C OR2T1 GPC2 SLC25A23 PEX11G DNAJC6 IZUMO2 AGBL4 PLCXD3 NFRKB NLGN1 C22orf15 LRRC4C ANHX PTGER2 SLC16A5 HES7 C1QL4 TDRD12 LMO2 LSM7 BICC1 DCD GPA33 SCNN1A ZNF350 SLC30A7 WT1 KRT76 PITPNM2 ITGA6 OR4D9 PACRG VEGFC OR8S1 RNLS LIMS2 SLC35G6 TRO SIGLEC8 C20orf203 S100B KLHL2 NUDT10 RBMS1 RLN1 CDH15 SRGAP1 GRIA1 GPR160 KDM8 ZNF667 FREM3 DNAH6 COL25A1 TPO TFDP1 GIMAP5 NNMT CDH2 HCN1 WNT7A EDA2R LGALS14 FOXR2 SPON1 CRB3 HJV COL23A1 SLC12A7 CACNG5 EYS SPATA6 XKR3 SEMA6D NELL2 ARHGAP39 OPRK1 HPCAL4 TREM1 GABRB3 NKAIN3 HPCAL1 COL6A1 ZNRF3 ZNF677 ZPBP LMNTD2 GRIA2 OR2L13 NBL1 ASTN2 CD207 ACVRL1 MEGF6 ERMN PTPRO LINGO2 EFHC2 FRMD5 SDK1 ITGA5 CASS4 N4BP2 SLITRK2 MTSS1 CD40LG STEAP2 BBX NOVA1 ISM1 PTPRS CNR2 MILR1 NPBWR2 UNC5C LARGE1 SLC22A23 BDKRB2 ETHE1 NT5C3B GAL3ST4 SMAD6 NXN MAGEB18 PCDH7 PSMB5 STK32C NDFIP1 NRG1 MAST3 ZNF439 BLNK SP5 SLC19A3 AK5 B4GALT4 ARHGAP32 OAF KIT LILRB5 LRP1B FSTL5 KCNJ15 DOCK9 CERS6 WDR64 GPC3 PDZD2 NUAK2 ERVH48-1 ABCB1 HRH2 TEX13C TRMO ZNF480 MCUB TNFRSF10C DLX4 SEMA3D WNT9A NDNF CUX2 GABRG1 ADAM32 MLLT3 MAGEA1 JUP PABPC5 NEFM ADGRB3 PAX7 ADCY9 ZNF391 HEPH EPCIP RHOD GPR141 ZFYVE9 RETREG1 LRFN2 SNTB1 BDKRB1 CACNA1E MYOM1 C1orf115 GNAQ IL1RAPL1 SELP UBA7 DTNA NOX4 SSBP3 DEPDC7 SULT1A1 SGCZ SAV1 FXYD3 ERBB4 KRT33A GABRG2 CCDC8 CACNA2D3 KLRF1 CYB561D1 ANGPTL4 SLC14A2 DCHS1 C1orf159 GPR17 HEPACAM ADCYAP1 SPINT2 SLC9C2 SSUH2 CDH12 VSIG1 KCNB1 CCN5 GRM5 SNX7 SOX5 DPEP3 GALNTL6 PTPRK BAHCC1 LRFN5 CEACAM3 TXNRD2 ROBO1 PDE1C CNTN5 KCTD12 GAB4 EN1 TBXA2R WWC2 NALF2 TSPAN33 IFT140 SLC15A3 FGD5 GSTM1 SERINC5 CCL17 ITGA2 GIMAP8 FBLN5 ADGRL2 KRT2 VAX2 CACUL1 FAM151B RNF144A DRD4 GRAP2 SIM2 MUC4 KRTAP4-12 RASSF7 CHLSN PCDH11X GIMAP1-GIMAP5 DSC1 ROBO2 OR2Y1 SVIL LGR4 SULT1B1 TCEA3 EBF1 CTDSPL POTEC AP3B2 ZBTB10 TMIE KRT73 SYT3 ANGPT2 CCN2 PATE1 ALDH7A1 LDLRAP1 PFDN1 ATP10A ANK3 BEGAIN DBH RAB43 DSG1 CEACAM21 RTN4RL1 CT47B1 SPATC1L TRAM1L1 RBM47 CDC42BPB SYDE2 UBE2E2 COL24A1 DMD ADPRM DBX2 SUPT3H CD55 SATB1 DIP2A KLHL3 SPPL3 SSH2 PLK2 ZNF784 ARHGAP45 LMTK3 TSPAN8 GZMA ZNF385C AOAH S100A9 HTR2C CYP2F1 CLC INS SCP2 KCNJ12 OXT AADACL4 GPR12 GCNT4 OR1F1 ALOXE3 SLC11A1 ZC4H2 SYT1 UACA RADIL COMP USP6NL PATE3 CCN6 PRSS36 RUSC2 SPECC1 CD248 LYPD4 ZNF491 GNRH1 PLXDC1 HK1 EDAR ADAMTS3 RPTOR ISY1-RAB43 FZD1 CCR7 PRICKLE2 SLC4A8 TNRC6C RBFOX1 PRAME ZNF347 MAL MEF2A ZNF160 CHST9 FAM169A KLF7 ACVR1C NDUFS7 GUCY1A2 IGF1R MAGEB16 P2RY1 CCND3 SLC26A7 INS-IGF2 FABP2 PARD3B MPP2 ZBTB40 ZNF626 MND1 TPST1 FOXP1 ADGRL4 KRT1 MXI1 KCND2 CABP7 LRRC74A COL8A2 SLC12A8 IDO1 MOCS1 DUSP14 VPS13D ZNF575 GIMAP4 SIGLEC14 SLC22A25 SULT1E1 RIC1 CARMIL1 NPBWR1 AKAP7 HADH GALNT9 MGAT4A TRPM3 LRRIQ1 THSD7B USH2A PTCHD4 MYL7 ZFPM2 TTC28 RNASE12 MGAT4C LMO7 DPM2 RSPH6A ZNF664-RFLNA GASK1A NAA16 CACNA1I FBN2 MAGEC1 NBEA ZNF704 TRHDE CRB1 BRINP3 ALOX5 NFIX UQCC2 TMEM71 MICOS10-NBL1 SSTR1 C4BPA GPR146 SPAAR CAMK4 IMMP2L TC2N PCGF5 SNTG1 BYSL DPEP2NB SH3BGRL2 ADGRL1 FRMD4A BCL2A1 DPEP2 IL1RAPL2 GATA4 ANKRD34A BTBD3 OPALIN KCNN3 CYP4F2 PRR32 SIGLEC9 TREML2 GOLGA8M TAMALIN FBP1 NBPF9 MYC MAN1C1 CADPS2 CEBPE DCBLD2 CHIA NR3C2 RABEP2 DIPK1C C20orf204 DYRK2 PPP2R2C CPT1C CRYGN SLC44A2 ACSS2 HEG1 CPAMD8 MORC2 MYMK SORCS3 DPP4 MUC21 POU2F3 PDE9A OR2T5 SSTR3 ZSCAN23 KCNJ18 ADD2 ZNF534 GAREM2 EZHIP SFRP2 FHIT ATF6 MS4A15 INHBB RCN3 CNTNAP5 THEMIS SRSF1 SBSPON CIAPIN1 PROX1 FGF10 CHD7 ST6GALNAC3 SOX8 IL6 UBAC2 RAB32 CFAP92 C1QTNF7 ZNF804A SLC16A10 CPO WNK4 PPFIA2 CRTC3 EML1 FLT3LG MTUS1 HIPK2 NRG2 DACH1 C20orf202 EPS15L1 NHSL3 DIO2 STAG3 CTPS2 PDGFRL HSPA6 LRRTM4 NCKAP5 FAM20C PRDM16 OR6N2 CNTN6 KIAA1671 CSGALNACT1 CCDC185 KIF2B SPEF2 SNAPC2 TANC1 KRT74 ZNF512B PAQR8 MYBPC1 GPR157 FAM78A SLCO1B3 VGLL1 SLC6A19 RIPOR2 IL20 TMEM131L ERG TP53TG5 NXPE4 ABCA8 SLC5A9 IGSF11 NCR2 ZNF609 ADAMTSL2 SLC22A17 CLEC3B MYZAP PLLP ANKRD55 ST3GAL1 PRLHR CRISPLD2 MEIOB CNTN1 C16orf90 PLXNA2 RHOBTB2 DPYSL5 SAE1 CPLX2 PDE7B MARCHF8 EVPL C16orf54 CIMIP2C DOCK3 LIPC PELI2 NRXN1 MAGI2 EDIL3 SCO1 TRDN MYO10 CYP3A7-CYP3A51P ADA2 GJA1 ANKRD50 MLXIPL SLC5A10 RAI2 LDHAL6B APP PRDM9 MALRD1 APBB1 NBPF1 ZNF229 GIMAP2 TOPAZ1 C18orf63 GBA3 ALS2CL AGMO KCNIP4 GLIS1 ATM PYGM RGMB RAB17 RSAD2 PTK2 HNF4G EPDR1 KCNQ2 SLC60A1 OR14I1 PRAG1 C14orf132 CLSTN1 ZNF358 GLIS3 TMEM176B GPX6 EGFLAM SPOCK3 SPTSSB GLYAT TAF4 KCTD2 PEBP4 RBM11 CHD6 CFAP47 KHDRBS2 MARCO SEC14L5 CST5 CYTL1 EPM2A SCN3B SDK2 PLPPR5 THBS2 TAF4B IGF2 GFRA2 TXLNB PDE7A RNF217 SYNGR4 PNMA8B PTTG1IP MCF2L GPX5 LY86 USP44 CFAP46 INSYN2A ENG CCSER1 FBXO47 DYDC2 TSHZ1 PGCKA1 LRRC3B ITGA9 UNCX IQCJ-SCHIP1 ADAMTS20 CSMD1 CAPN8 EEIG1 AVP TRIM44 SERPINB11 GGTLC1 SLC22A10 GABRA2 NRIP1 MID2 PRKG1 KRABD1 PATE2 ECRG4 TBXT F7 AQP12B SUSD4 ATP10B ITGA11 ADAMTS10 SLC22A5 MYOZ2 RIN3 CNBD1 CDC37L1 GDF10 CARNS1 LYZ SMARCE1 COL6A2 PRKAR2B LILRB2 OR2S2 OXR1 ANKRD33 PIK3CD DRC11 PARN JPH2 ACSBG2 GGT7 TMC6 HCRTR2 DMBT1 CFAP69 ESAM PDE1A ANKRD7 MCTP1 EXPH5 MICU3 CYP2A7 MAD1L1 SCML4 EDN3 MCHR2 ST6GALNAC5 ZNF780A CNTN4 THSD7A LSAMP PXYLP1 TMEM132D NXNL2 PWWP2B C3orf52 TAF8 GCSAM CDH8 PAGE3 IFNA4 APOH CDH19 OR2B3 FAM178B CDCP1 MACROD1 TEC AP1M1 GRIN3A DNAJC5B TRIM2 RBFOX3 CTC1 SUV39H1 PHF21B TLE5 CEP112 TH LCA5 PDE3B NAALADL2 MYO7B CR2 RUBCNL RAN INPP4B KCNQ1 CALD1 PIK3C2G TEX47 DGKD PRDM5 SFRP5 NOSIP MB21D2 PECAM1 DIPK2B GRIK2 SKP1 SIAH3 CLDN22 TGFA SMARCD3 GRID2 RNF175 CDK5R1 MGAT3 SELL MLXIP DIRAS1 CNTNAP2 TENM2 EPHA6 NLGN3 NRTN ZNF737 EDA MYO3B PRAP1 ENPP2 SAMHD1 FCGR3A SCN8A NOS1AP ROR2 TMEM45B PARVA FCRL4 NOG SLC7A8 AWAT2 MAML3 NEGR1 ADGRA3 EPHA2 LRRC7 PITPNC1 AMPH TMEM220 CAMK1D CCL25 KLF8 SGSM3 TBC1D12 CSMD3 MARCHF1 GIMAP6 TESPA1 NBPF14 TTC9 UGT2A2 CLVS2 FCGR2A TMEM272 OR2T4 STK38 TSPAN6 SSBP2 KRT19 TOMM6 FGF20 TUSC3 DACT1 CD8B CROCC C1orf105 IL7R PPARGC1B ANKRD30B GLOD5 HELT KRTAP17-1 ZNF516 GATA2 ZNF572 KIAA0586 CD300A GALNT13 INSR FAM117B ZNF442 FBXO32 CYP2B6 CCDC160 KBTBD11 MSMB PDE8B FOXK1 C2CD2L MEPCE ABTB3 HECW2 GLYATL2 EHF SLC40A1 KCNQ3 XPO6 DCT KRTAP10-12 GIMAP7 MPHOSPH9 NOL4L ZBTB16 PPIAL4G AKAIN1 H4C8 ENAM DCC KCNH3 ATF7 ECHDC3 CHRM3 TINAG FGD3 PCLO KSR2 TXK SYNPO NREP HRNR JAKMIP3 GRAP ACVR1B ACTN1 AXIN2 HHIPL2 BNC2 ACTRT2 IKZF1 ARSJ PTPRD CIROZ IRS1 C4BPB NALF1 BACH2 CMYA5 DPP10 CD22 CELF5 IFNA1 SVOPL MTRF1 FCGR2C TENT5A TLR1 VSIG2 MYT1L SPATA6L ZNF311 CLDN5 TEX2 TRPM1 ZNF276 PTPRT INPP5A C19orf33 TWIST2 IFITM10 OR4K15 RAD21L1 DSC3 NRG3 DOP1B STAP1 LRRN1 GNAI1 DNTT CA6 TSHZ2 ZNF582 ABRA PAPOLB SCML1 TMIGD2 UPK1B LUZP2 OR13A1 TYRP1 MATN1 MSR1 ARRDC4 SLITRK3 DEGS2 GNAS KRTAP12-3 JAK3 ASCC1 MDGA2 RAI1 SLC8A3 PARP11 NEO1 HOOK1 MACROD2 LRRC31 LEF1 CHRM2 EPGN SLC43A1 GARIN6 FAM181B RUNX1T1 NRCAM SLC2A10 INSL6 KLF12 ZNF395 AFAP1L1 KRT77 PLCZ1 SNRPN OR2T2 TENT5B CDH10 PPP1R14A PRG4 KRT72 ZSCAN12 PPY RASGEF1C COASY KLHL1 DCDC2 CA2 MED20 ZNF471 OPN3 MTA3 MARCKSL1 C12orf56 NME8 ULK2 APBA2 TMEM200A ZNF423 OR8U1 VN1R2 CEP41 LRRC15 GNAT3 TNFSF8 TMPRSS7 MSL3 C1orf210 ZC3H3 SPART SFMBT2 GPRC5B CTNNA3 S1PR3 MMP16 GARRE1 BEND5 RASA3 RASGRF2 CYSLTR1 ZNF98 SEMA3A BCAS4 ZNF729 CMTM8 TCF7 CDON FOXE1 PSMA8 PCDH9 PBX3 PADI1 CLEC11A ERCC6L2 TYR TBC1D10A PITX1 SUN5 CNKSR2 GADL1 SLC44A5 SNTG2 ARLN APBA1 COL21A1 SLC4A10 EID2 CEP170B CADM2 CTNNA2 FLT4 CHFR CLEC4G TAT KANK1 IYD TXNIP KRTAP4-11 CAPZB GREM2 ELANE ZNF232 S1PR1 ATRNL1
Column: 41467_2026_76101_MOESM6_ESM.xlsx-Tconv_N_Q-name

Genes (1762): SCARB2 SEMA3A TRIP4 ZNF662 GPA33 PRRT4 RGS12 PADI1 ZC3H3 CIAPIN1 SPZ1 MRS2 DPEP2 KRT76 MORC2 GAREM1 ADCYAP1 TESPA1 MGAT4A SLC12A7 OR2T5 KLHL2 FAM178B CRISPLD2 ABRA ZNF776 NFRKB ST3GAL1 RETREG1 IRF6 CCNY FAM117B DNAJC6 COL9A3 FXYD6 PLCL2 ZNF862 CFAP74 IFI44L PRMT2 ELOVL6 KCTD12 TLE2 TPPP2 BARX1 BTN3A2 IFNA7 PCDHGA7 MYO1D CEACAM21 STIM1 ADGRL1 ATM EFHC2 RECK CCR7 CD101 MAN1C1 SESN1 CALU HSPB3 EPCIP CCDC28A ERAP2 FGD5 MYMK MGP SLC25A25 ADGRG6 FAM153A CPLX2 RALGPS2 TLK1 CHRNA6 IL36A COL26A1 METTL21A CHIA APOL4 DCDC2 KLF13 AMOTL2 ZBTB10 EFR3B MTRFR ENPP2 PNLDC1 CTDSP2 MSTN TTC33 ECHDC3 LZTS3 DTX2 NODAL C4BPB GJA5 DHRS4 ZNF347 OR4K15 OR2T1 LGALS14 KIAA0586 OLIG1 KRTAP4-11 GPR18 KRTAP16-1 GTPBP8 LGR4 LGALS3BP HERC3 TCEA3 IL20 CDC50B PLPPR5 AQP9 UCP3 TBPL2 PNMA2 SPOCK2 SATB1 AKR1B1 PRSS38 ADA2 UMODL1 IFI44 VWA5B1 FAM181B CEACAM5 CIMAP1A UPK2 LMTK3 C18orf63 SLC25A41 ST8SIA5 CTDSPL SEPTIN9 NIFK CFI EEA1 MFGE8 KRT73 SCYL1 TMEM45B F11R BCL2A1 TMC6 S1PR1 ATP6V0A4 SLC22A5 ERICH5 ZBTB39 SLC30A7 TLE4 IFNAR1 ALDH1A2 MEGF11 REPS2 PAQR8 CD248 SH3BGRL2 SIGLEC14 MAML3 RGS14 PITPNC1 LDLRAP1 ERO1B EPPK1 CARD11 HK2 SLC44A3 FAM171A1 HEMGN CKAP4 TGFBR3 PADI2 SFSWAP HDAC7 NYAP1 ZNF280B PRELID3A BPGM TBCEL MID2 TBL1X DPYSL5 TCF7 MAL ASGR2 PDGFA VPS50 TMEM131L DIRAS1 GGTLC1 KLHDC8A TAF8 KANK4 CHST2 OSBPL10 RGL4 EFCAB13 SEMA6C ILDR2 KLHL3 NDNF CYP2U1 C1GALT1 FLOT2 TMIGD1 BNIP3L FZD7 TTYH1 RAB3IP LAPTM5 PRKACB TSPAN2 ZNF135 PEG10 STC2 TRAPPC10 DAGLB ARHGAP32 KLHL36 GSE1 RUNDC3B KLF7 EBF1 MVP FNIP1 EML1 GSTM4 SLC11A1 PRRC2B SLC60A1 CMYA5 ADGRA3 RUFY3 LINS1 NKD2 FRMD4A BDKRB2 CYTH2 CDHR3 EDA2R KCNN3 FAM78A GIMAP1 RXRG KCNQ4 MAP3K3 AGT HOXC4 RNASET2 CCDC198 OR2T4 CALD1 SNRK ABTB1 ATP6V0D2 TMEM63A CHPT1 TNIP3 ABCD2 CCND1 C14orf132 ATP5MJ ALS2CL PMEPA1 AGPAT3 NAA38 S100B DST CXADR GADL1 COA1 OR2B6 MTCL1 SMPD3 TMEM38B NDUFC1 ERMN IL4R KCNJ1 DHRS7 TXLNB TMEM229B FBXO32 KCNQ5 OR5B21 NFATC1 PAN3 CNGA1 COQ10A PTPRO IFNGR2 LGALS13 KRT2 AK5 GIMAP1-GIMAP5 DHRS2 SDE2 PPT2 LRRC71 GATA2 LITAF TDRD5 SULT1B1 ZNF609 CNR2 STUM HAUS7 NAP1L5 HOXC12 CLDN1 TSN IGSF11 BCL2L12 HSPG2 GPRIN2 SLC7A8 CYB561D1 KRT19 CRTAC1 SMARCE1 CD3D ADD2 DIP2C PELO RNF125 LIPC ARHGAP45 WDR64 CLGN FBLN2 COX6C STAG3 FAM163A ANXA1 CREB3L1 PBX3 ZNF551 SSBP3 CLEC11A VGLL4 HSD17B14 HMOX2 SPON1 ANKRD55 CEP85L APP SAMD7 IMMP2L KRTAP10-12 SIM2 IRF2BP2 DNMBP RGPD3 TRPV6 ACSBG2 PPP1R2 IRS2 SLC25A30 FAM169A ABLIM1 DIP2A TLR1 SSH2 AMBN ZNF385C NSMCE1 RMP64 C1orf105 HEPN1 GLS2 SCGB1A1 NEUROD4 PPARGC1B ARHGEF7 THEMIS GRM5 LCA5 CCL17 PHF24 SCGB2B2 CRTAM DTWD2 ASGR1 NBDY E2F5 SEMA6B GALNTL5 MFAP3L TSHZ2 SPRY4 METAP1 S100A8 PCDHGA12 EEIG1 PCDH12 ZNF429 MX2 OTOP2 CCK SORL1 HYKK P3H4 SLC40A1 WNK3 FCGR3B PRLHR SFXN1 PCDHGA10 VIL1 PRDM5 RAPGEF6 LYZ COPS4 SP140L TEX13B PTGIR CYGB C1orf146 LASP1NB CA6 NAA16 TMEM163 BBS2 CCND3 SLC4A1 SSBP2 ZNF572 CDK5R1 PLK2 DEFB129 GZMA SP5 TLR5 RAP1GAP2 MCOLN3 ZNF648 TMEM272 SPINK8 EGFLAM NPAT EML5 UBE2E2 NXPE3 RAB43 BCL9L DGKD ZFP57 CLC FDFT1 MCF2L TTLL6 PTK2 SPEG EPHX2 POM121L2 CDK15 SLC16A5 TTC39B KRT72 SEPTIN11 CFAP69 PRLH MEIOB CCDC57 SHISA2 EPS15L1 ARL9 MUC21 GYPC RIPPLY1 INPP5A TOM1L2 DBH FASTKD4 NFKB1 TMEM204 GNA11 TRMO SPMIP7 CD2AP ITGA6 HEPACAM2 MUC22 GP9 CTSL SERINC5 GMIP RPA1 RAB19 USP10 XBP1 ORC4 PPP2R2D TRAPPC14 SFRP2 UACA NOG LY86 LAT RAB17 EID2 CPNE3 CHFR AMPH RAD21L1 AVP ITGB3 IRS1 NBPF15 IL7R ATF6 SPINK2 RNF44 CYP4V2 SPEF2 GPR17 RARRES1 ADAMTSL2 GRAP2 OLIG2 ARG2 RBM47 SSTR3 CALCB C1orf115 NOC4L POTEC MTA3 AFAP1L1 RILPL1 PYGM ADCY9 KCNS3 PGPEP1L TBXA2R BAG2 HPN MAS1 RNF130 CARNS1 LMO7 VSIG1 DRC11 EPGN PHF8 TRARG1 RAB39B SNPH TEX2 ARHGAP21 SCGN SPATA6 SLC22A25 SLC11A2 NOL11 ZNF253 NRIP1 FASTKD5 DTX1 MEAK7 FKBP5 GPR171 ASCC1 LTBP3 PRKAR2B NOVA2 PAIP2B MANBA ZNF445 TXNRD3 AEBP1 LARGE2 OR2T6 OR4D9 STK38 FEN1 SIAH3 JAK3 FOXK1 EFCC1 SLC35F6 MYT1L KCNC4 NOL4L PRR36 LZTS2 FKBP10 RNF122 PYY PIK3CG GSTM2 NELL2 PIK3IP1 SCN3B ZBTB16 RAB15 CIROZ AQP12B RIPOR2 RNF212B OTOS SLC45A4 APOL3 MTSS1 WDR87 DEPDC7 MAML2 GJA1 GPR160 FGF9 RUBCNL LRP6 CACHD1 RASL11A FAM89A SPTSSB LRRC15 BRI3 C16orf90 FTO NACC2 C1QTNF7 ADAMTS6 UNC45B ARRDC2 PRSS48 NEXMIF RAI1 LYPD3 CAP1 RTL3 CHST10 KLF12 DPYSL4 RERE CLDN2 FAM9C GOLGA6L10 SLC17A9 SYNGR1 IL22RA1 MKX RABL2A ZNF667 CEP41 AKT2 LIMS2 NDUFA12 BACH2 SPOCD1 KRT77 CENPA PPP1R14A DLL4 FGF19 OPA3 RALGPS1 SCML4 MILR1 UBAC2 STRADA RFX4 IP6K3 TREM1 ANKRD18A NDUFB8 PDK1 NBPF20 PAGE3 CASTOR1 AEN POMC GCNT4 MXRA8 LFNG GNB5 ALDH8A1 TGFBR2 CABIN1 RNF217 ITPKB CPT1C PCSK5 FXYD2 FFAR1 PPIE EMILIN2 RNLS SLC7A3 GNAT1 ANKRD40CL CEBPE CD207 CLCNKB GPRASP1 EEFSEC RREB1 ZNF780A ADGB STK32C PDE8B CPEB1 PDCD4 DENND5A NKX2-5 TMEM40 MGAT5 CYP4F2 UPK1B CR1 CRACDL SHF FOXP1 SLC29A2 SFMBT2 CLMB CCDC110 SPECC1 RAB20 DUOX2 SPICE1 CD3E RHOD MLANA SACK1F OLFM2 GIMAP5 GATM NSL1 NEIL1 RAI2 LIPI OR1F1 SREBF1 HEG1 KRTAP29-1 RASGRP2 CLDN24 ADGRG7 SBSN IFITM10 KLF16 NOSIP NAT16 KIF1A TAF4B PA2G4 ERBIN ABL2 KRTAP12-4 HIVEP1 SYNJ2 PALM ZNF496 LRRC4 UBA7 IGF1R SBK1 SERPINE2 CLDN14 NPAS2 WNT7A PARD3B SLC44A2 ZNF148 DCBLD2 USP44 RNF216 ATG9B AAK1 MBD5 KRABD1 PELI2 DRC7 TMIE EHF ADAMTS17 GRIN3A ZBTB18 SLC38A12 P2RX1 SCAND3 GIMAP7 PCDHGB7 GMPR C1orf210 KDM8 TPST1 ATP6V1G3 CPAMD8 DCHS1 SLC16A10 CDC16 TMEM71 WDR74 CHD7 RFX8 ACTN1 RASGRF2 FBLN5 CAMK4 KIAA1549 GLIS3 L1CAM CRB1 LIAT1 SH3BP5 ARHGDIB PGK1 REDIC1 EDN3 NET1 RIMS4 ZNF439 CEACAM3 WWC2 CYP2A7 CD6 KRTAP17-1 KRT8 GCOM1 C12orf56 FAABTP ZSCAN23 NR3C2 HHLA1 MAP1LC3B2 CPNE2 SLC12A8 DOCK3 OR2T34 ZNF391 PCDHGB3 ARID5A EPHA2 PLEKHG4B TMIGD2 COL8A2 ELF2 TMEM121B H4C1 MEST GRM4 CHMP4B B3GALNT1 DNAH6 CYBB PIK3CA NLRP5 FLI1 SEC63 CMPK2 GAL3ST4 SLC35H1 GARRE1 CHIC2 DNAJC5B PDGFB PIGC FOXR2 TNFRSF6B CD55 ITPRIP P4HA3 FAM120B ZNF836 FCER1G DNMT3B PAX7 ETS2 ZHX3 DBN1 STK26 TMEM235 SLC13A2 RSL24D1 GPX5 TDRD12 FBLIM1 DMTN BCR TAFA1 ZNF484 LEF1 CTDP1 FAM47E ARRB1 VSIG2 PJA2 MLPH KLF9 DOCK9 DNAH11 AOAH ENAM KCNJ10 PNMA8B TMEM8B RNF144A IRF3 ROBO3 TAMALIN SELP MAP4K4 LMO2 ZSWIM1 SULT1E1 CDC42BPB ATP4B CCDC160 FASLG IFT38 SERF2 FCGBP TBC1D10A PSMD5 B4GALNT3 SIGLEC9 PARP11 PCDHGA11 CNKSR2 GREM2 SCAI ENPP4 BTBD18 OR2Y1 KCNQ2 C9orf72 CASP10 SOBP XCL2 ACTRT2 FHIP1A LRRC14B CBL PLN CD3G APOH TC2N IGF2 PPIAL4G KIAA1671 MLLT3 PITPNM2 KRT74 ARMC3 MYBPC1 GJA10 PTPRN2 PCYT1B C16orf78 TECPR1 PXDN JPH2 KCNA3 TMCO4 RHOBTB3 FBXO47 CD37 IFITM1 SMO PCMTD2 C6orf15 IFNB1 IFIT3 GLI4 CA2 RASA2 CFAP92 CCN6 CYSLTR1 TTC9 KLHL29 USP35 FSD1 TREML2 ZNF823 AKAIN1 RASGEF1C ATP8A2 NIPAL3 SLC25A23 MYO7B CIMAP3 PCDHGB6 LARS2 KRT78 NKX6-1 KRTAP10-2 GCSAM RPH3AL ACVR2A MTRF1 UBE2G2 MID1IP1 ZC4H2 MEIS3 USP6NL DLX4 ANP32D LRFN2 IL17RA ZSWIM5 TGFA S1PR3 IFT140 ARMC12 TNFRSF10D OLFML2B SRRM3 ALDH7A1 NIPAL1 FIGLA TRPM3 PTPRS CACNA1I TRIM9 SNTB1 ELL3 BEND7 PRKD3 TMIGD3 SYDE2 HIPK1 SINHCAF TPCN1 CHRNB3 PDE1B FADS2 UGT2A2 CD69 ZNF140 WNK2 TFDP1 TDRD10 HK1 SGCE COL6A2 PROX1 AREG PKIG FANCF CEMIP ZNF860 PSEN2 CDCP1 LEPROTL1 BEX3 AQP7 SEMA4C INPP4A HJV WNT3A DCD SP6 IL6 SH2D4A PLAC8 TBC1D5 ZNF491 CAPN8 PTGER4 SDR39U1 ARSJ SMIM21 LCK BCL9 ITM2B ITGA5 SLC47A1 FZD8 CALML3 SERPINF1 RASSF3 KIF26A SELL GRIP1 FOCAD PXYLP1 RBM20 SLC16A14 ELFN1 REPIN1 KRT6B ABTB3 GALNT9 COLEC11 ATAD2B CD47 PRDM16 NDFIP1 EDAR AQP12A KHSRP GNG7 CACNA1H OLIG3 NRP2 SNTG2 GPRC5A MACO1 ERMP1 SCP2D1 N4BP2 SLC2A5 ZPLD1 APBB1 CNOT8 CTDSP1 CCDC169 SVIL RNASE3 TNP2 C20orf202 PACRGL HADH ELAPOR2 PRSS50 MICOS10-NBL1 DIPK2B FAM20C ZNF573 NEK4 SMPX ZNF442 DEGS2 ZBED3 EPHA1 AKAP10 INSL6 FGF1 MYO3B JCAD ABCB1 PFKFB2 KCNJ12 SUSD4 OXR1 RAMP1 CHI3L2 RGS10 MARCHF10 LIMK2 NUDT10 RPIA LAMC2 H3C1 ENTHD1 CAPZB SARDH FAM163B MYO1B C6orf132 GPC3 RASSF2 SCGB1D1 LYLDT1 CR2 IL38 PHGDH VDAC1 TSPAN14 PRG4 IL36G ZNF396 ANXA3 ZFR2 MYOM1 PRKCA PDZD2 ALOX5 CLEC3B PRAG1 TXK IKZF1 GPX6 BTRC PIANP CALCA SLC39A8 AKR1E2 MLXIP RC3H2 CATSPERT EBF4 BCAS4 LIPA TRIM47 SPART DNAI3 SLC7A13 KRTAP12-3 RTN4RL2 KIT CAND2 EDA MPHOSPH9 CACNA1E AK4 NTN1 RABGGTA IGSF9B VAX2 TNS4 ADH5 GPR141 DEPTOR GJB6 SSTR1 ZNF664 MTERF4 CFAP206 SLC68A1 DNAH10 KLHL34 AOC1 NEDD4L HPCAL4 DMAC1 MAP2K2 PLEK2 ZNF800 HIPK2 ARHGEF6 NBPF1 GLYAT CCL25 TMPRSS7 OR2T3 ST6GAL1 RBM11 SP7 OR7D4 PRDM7 CARMIL1 LZTFL1 CNN3 PLEKHH2 SPTLC3 IFITM5 CMTM8 RTN4 GOLT1A SP140 CFAP43 C19orf33 PAGE2 ADGRE1 STX3 SYT16 GPRC5B SRGAP1 ARHGEF37 LRP1B COL6A1 DLL1 DDB1 FAM8A1 TRIP6 MYZAP GDF10 ITIH5 ACVR1C KCNJ15 HES7 DCT CYP2B6 ANKRD33 LGALS16 FCRLB RIMKLB LCLAT1 CHURC1-FNTB APOD PDE9A KRT82 PLPP6 PAFAH2 CR1L C3orf52 SMPD1 NRG2 DHRS13 DSTN FABP2 PJA1 RMDN2 ABRAXAS1 FCGR2C IFIT1 NR6A1 SIN3B PSMA8 SCML1 EREG COL18A1 MND1 LYRM7 OPN3 GPC2 UBALD2 HSD17B4 TMEM94 IL21 XKR3 SCN8A KLHL33 C1orf162 DOK4 CD40LG ISM1 ANXA4 HECW2 FGD3 PCDHGA8 IL26 RIN3 TENT5A GBA3 HAND2 AQP3 USH1G TIMCC SLC15A3 TCP1 CDS1 MSL3 HSPB7 ZSCAN18 RASA3 AXIN2 SLC25A24 NBL1 DOCK1 RUSF1 KRT35 BTBD8 KCNG3 PTP4A3 EXPH5 RBM14 CSGALNACT1 SLC46A1 OR2T29 PRCD FGF17 PROP1 CERS6 UNC5C GAS2 ANKRD1 NEFM EPHB3 FBP1 PLCL1 POMP H1-1 IZUMO2 MDM4 PLXNA4 PCDHGA6 PLEKHG6 EFNA2 PDGFRL PSD4 DNASE2B GPAT3 OR2T10 JAKMIP3 SHQ1 GNAQ CLSTN2 TSHZ1 DOCK10 PPME1 ZNF704 LIMD2 OR5AU1 TMEM123 DPP4 COA7 CCT8 GIMAP8 CLECL1 SLC7A6 CYP2A6 MAP2K5 ZPBP OR2S2 PSD2 TSPAN6 LHFPL7 HEPACAM BICD1 CACNG5 STXBP5 ACSF3 TPBGL COMP PPARD FOXE1 CASP1 BIN3 TEC PVR INPP4B DIP2B SEC14L3 SDK2 B3GNT3 MAPRE2 MCIDAS EXOC3L4 ATP10A FAM151B CACUL1 SV2B ANK3 TNRC6C CLEC4A DYDC2 TKFC ARHGEF10 SNX31 ADD3 GOLGA8M NPY PLXDC1 C19orf12 LRRC31 TERT H1-7 GRAMD2B STAP1 TMEM177 FOXF2 EML6 GANAB PLEKHB1 IL19 NPBWR1 CLCA2 ERCC6L2 SOX8 GGT5 SP2 CHRM3 PRRT1 PAK1 LONRF3 ADM5 MAPK14 PAGR1 TMEM243 TNFRSF10C UCKL1 APBA1 CRYL1 NAP1L3 CHKA TANC2 VPS13D TMEM242 SHANK1 FADS1 CST5 ZNG1B RPS6KL1 RPTOR GINS4 PPFIBP2 URGCP-MRPS24 SAP30BP KCNH2 TMEM132E CRYGN FLT4 LAIR1 STMN3 ACE KRT1 ABCA1 RBMS1 FAM149A R3HDM4 GIMAP6 CD4 FLNB MYEOV RASGEF1B SPATA6L INSYN2A AADACL4 EFNA4 NSG1 PCBP3 SKI SYNPR OXT NCR2 MTTP PRX PRPF19 NRTN GASK1A MLXIPL BRPF3 KLF3 CABP7 RNF112 DCAF5 APOBEC1 FCMR CIB4 CRTC3 KRT79 LPAR5 SESN3 MRPL18 CCDC63 OSBP KRT3 SC5D PGK2 PSAT1 LYSMD4 CEL MAD1L1 DPEP3 TANC1 TSPAN18 MGAT3 PIK3CD ZNF418 MARCHF1 IL16 PSTPIP2 DISP3 RUSC2 ITGA1 MS4A15 APBA2 IFITM3 KLF5 TMC8 CDCA7L SCOC KRT33A GPR150 DBNDD1 GSX2 PLLP VIPR1 KRT4 FMN1 DYNLT5 NMNAT3 SERPINB6 RSAD2 LPAR4 CLSTN1 MAGI3 NT5DC3 KBTBD11 CCL21 HOOK1 GRK1 PRTFDC1 DYRK2 MT3 AZIN2 SPINK9 TRMT10C IRF8 PPM1L TRIM2 SPATA32 UNC13C RBMS2 ZDHHC2 NKX3-1 SLC2A7 SYPL1 CTPS2 OCIAD2 SFRP5 CFAP299 CELA3B DHDH TARBP1 C4orf17 ORMDL1 BMP3 NXPE4 BEGAIN OBP2B TOP1MT OR2H2 SYTL2 ZNF671 HIP1R ZNF607 PAX8 SYNDIG1 ZNF471 MORC4 SORCS3 YPEL5 NUAK2 IL1RN TCAP MPP7 NRCAM HRH2 TPO PDCD1LG2 PTCH1 POMGNT2 MSMB DNTT DIPK1A ESYT2 SAE1 RNF175 CDH22 ASCL5 LRRN3 CD5 SMURF2 GIMAP4 PSMB5 GRB10 IFNA1 SEC31B CREB5 CUX2 SLC2A14 SOSTDC1 PRXL2A CMTM7 TNFSF10 PHLDB3 OAF SLC16A6 CCDC185 ACTBL2 UBOX5 AP3M2 LONP2 KCNJ5 SENP7 DHRS3 SLC8A2 INSR ZNF516 MPZL1 DSC1 LBH ACTG2 NKD1 IFT122 PAPOLB MRPS5 FHIT POTED RRM1 ALOXE3 DACT1 STEAP1B NBPF14 SHCBP1L AP1M1 HSPA6 EIF4B TRABD2A PDE7B MCUB CDON KLRG1 MAGED1 JUP TCP11L2 TSPAN33 SPTBN1 TMEM179 CRABP2 PEX16 TRMT10A PRAC2 GPCPD1 ARRDC4 ZNF202 CRB3 TLR6 PTPRK GSTP1 SPATA21 CEACAM6 IGSF9 RNF157 BEND5 CLUL1 SGK1 DSEL MYC TTC34 INHBB DPM2 SRGAP2C HPCA VSIR ECRG4 CHD6 GLOD5 DUS2 CERS3 PPP6C FXYD6-FXYD2 TDRD15 TRAT1 TXNRD2 GIPC1 RGMB USP20 ULK2 MAP3K7CL B4GALT4 INMT MTARC1 ABCG2 CLEC12A SNN TMCC2 KCNQ1 KLRF1 SVOPL H3C6 CASS4 GZMK ST6GALNAC3 KLF2 ZNF652 CPLANE1 DGKZ LRRC74A SLC44A1 CCDC102A NXPE2 MMP20 PECAM1 PRSS58 LEFTY1 SUN5 SLC22A23 ZNF302 NXNL2 KCTD2 OR10V1 AKAP7
Column: 41467_2026_76101_MOESM6_ESM.xlsx-Tconv_N_CM_B_LN-name

Genes (1184): MBP WNK1 GRAMD4 ZNF445 ZNF461 MAP3K1 CES5A IL18RAP SYT16 VIPR2 MYH9 MYB HOXC12 MYO6 ZFP36L2 PSMG2 EVA1C KCNK12 ZNF433 NAB1 TIMP2 DUSP1 RERGL TSPAN5 AFF3 SIX5 ZNF823 MRRF RHOA IRS1 MYL12A AFF2 ZNF850 TULP1 ASPSCR1 RAD51B DCBLD1 FURIN FYB1 SEPTIN5 CIMIP2A LAPTM5 CYSLTR1 PIP4P2 ZEB2 SLC25A46 IGFL3 TBXAS1 ATF3 EPC2 KREMEN2 EGFL6 TXLNB DHDH AGFG2 CCNH GPR25 ZNF233 EPS8L2 SP8 SCML1 STAT5B LRRC8D GPR183 AGFG1 MAEL NEK10 HTRA3 TENM1 CCN1 PCDHGA3 IQGAP2 ZNF493 EMX1 ADGRD1 XPNPEP1 SH3TC1 RILPL2 GPR171 ATL1 CRB1 OTX2 GDF10 HOXC5 QTMAN GNAS ST6GALNAC5 MAF ITGB6 SPRY2 TFAP2A FTHL17 CLEC11A SMARCA2 ADGRG1 MCIDAS CRYGN ATXN1 POU3F3 CYSLTR2 SLC32A1 ANKDD1B MBOAT2 CD200R1 RAC3 POU2AF1 ZNF75A MCOLN3 ZNF217 NHLRC3 TNFRSF13B HOXC11 CDV3 SPECC1L BCL6 ATP9A SKIL MIOX PPP1CC GRK7 CEBPB LRP2 WNT7A GNA13 TNFSF8 EIF4A3 VEGFA CFLAR RPN1 TNS4 HOXD1 GRB10 SPRY1 SMYD3 CPNE4 OTP MOXD1 ANKRD18A MCTP1 EEIG2 AKAP13 DZIP1L ZNF80 RASGEF1C ZFAT EVL COBL CLDN1 ZFP69B TRAPPC2 GARIN3 DRC4 TEX48 PELI2 CPA5 SLCO5A1 MYEF2 CAMK1D KDM5C TET2 USP35 TNIK TPI1 TRERF1 MAML2 PRKACB FABP5 FILIP1L TIAM1 ELL2 LMO7 STK17A VOPP1 L3HYPDH NBN MAP1LC3B2 ENO4 CALM2 PNCK IL2 MFAP5 ZNF281 RPH3AL ASB13 CCDC122 ONECUT2 HTRA1 GYPC FOXN2 FGFR1 SIGLEC5 LMO4 ANK3 OGT MAP3K21 ARC TMCC1 MTX2 MAPK10 EN2 VGF IRF2BPL PHF13 ADAMTSL4 STT3B CD226 CMTM8 IL17F TRIM3 ITPR1 NRP1 AP1G2 SERPINB10 HNRNPH3 FLT4 LRP11 COL6A3 TMED5 DRD3 C1orf198 IL21 COL6A1 SPAG1 DENND1A DCUN1D3 DRC10 CFL2 HLF CHRM4 SELENOT RNF207 RPL22 ZNF585A PRKAB2 GIMAP8 PPP1R16B TEC DTNBP1 GRAMD2B FAM151B DIAPH3 PCDHGA10 STAC HOXC9 PTGER4 HDDC2 ZNF121 DHRS9 CYP39A1 MKX ADSL COX6C KIAA0319L DGKH ZNF567 NDFIP2 RAPGEF1 POU4F1 IFNAR2 BRD4 SAXO2 MNX1 VAMP2 FOS UBE2K GIMAP2 TRIM8 SFXN1 FRAS1 EMX2 SMC5 JUNB RNF19A PLA2G6 VAX1 SESN1 RORA TRMO LDAH CALB1 ELAPOR2 SIPA1L2 ZNF22 DHX15 ARHGAP29 P3H2 CDC50B SPACA6 PDE7B CRYBG1 LSG1 KRT33A CIMAP3 HIPK2 ATG14 DUSP6 ATOH8 MRPL1 AREG EXTL3 ABHD16B EPHA7 ZNF329 LHX1 DTHD1 KLF6 GK ZNF442 AHR WWOX DIAPH2 DLX1 SHTN1 CHST9 ARHGEF37 GLYAT DBX1 SIK3 ZNF415 TIAM2 OPRM1 POR DECR1 GIMAP6 PDCD1 IRF8 BLM ERCC1 DMTF1 ARID5B ZNF829 CLTCL1 METTL9 TMSB15A ZSCAN1 PIM2 METTL8 SGMS2 CCDC91 MAFF PROK2 SCD ZNF496 TOX TIGIT PLXND1 SMARCAD1 PHLDA2 TNFSF15 FOSB MEX3B IFITM3 BHLHE41 ZBTB21 PRSS56 LARGE1 MED29 HOXA13 HDGFL3 PAX3 TCTA PTHLH MSX2 GPR174 SPESP1 CLDN5 CAMK2N2 PVALB TTC33 PABPC4 SRFBP1 KAT6B MFN1 CYP7B1 IL31RA HSD11B1 LHFPL6 TBL1XR1 TSHZ3 FRY STK39 EFNB2 FUT4 ETS1 BTLA FBXO10 MED7 CEP43 TSGA13 THEMIS TG CHRNA1 SMPDL3A GOLGA6L10 USP36 GPRIN3 SIAH2 HOXC6 GCNA MYO10 SETD9 TSC22D3 CTSB ZBTB10 AHI1 TMEM243 COA1 VMP1 RNF130 CEP295NL POMT1 POLE2 TMEM245 TMEM198 MIS18BP1 RBMS1 NAT16 NFATC1 PROC FOXE1 ZSWIM5 ZNF653 PTPN1 PPP2R5C PSTPIP1 FZD5 IGFL2 ENOX1 PCDHGA2 PIK3IP1 ZC3HAV1 ANKRD12 PNMA2 ITGB8 MARCKS CDK5R1 PFDN4 RTP1 TM4SF20 AUH RBM18 CELF2 ZNF703 DNAJB14 MBOAT1 SLC29A3 PCDHGB2 HMSD PRSS23 HPGDS KCTD21 ARHGAP18 KRTAP12-4 CXCL13 ANKRD55 PCDHGB4 NPTXR GNA15 LRRC1 ZNF235 HOXC10 PPP4R1 NR2F1 EXOC6 FCGR3B PPP1R2 FBXO32 NBPF12 GASK1A PTPRC N4BP2 RUBCN RNF144A AK9 GPR137B SFRP2 SERP1 CH25H TUBD1 MGAT5 BCAS3 FGFR2 ZNF93 ARHGEF6 BLK LRRC8B COX10 HOXD8 ANXA1 PPP2R3C DAPK2 CPM TNFAIP8 NPAS2 SPTAN1 TMEM121 UST AP1S1 PLSCR1 ZNF808 ZDHHC21 KRTAP12-3 NAA30 FBLN7 QSOX2 COTL1 UTP4 ARHGEF4 LIMS1 FCGR2C CDC123 FOXL2 HOXD3 ZNF14 LY96 LBH GRAMD1B DMBT1 PCDHGA6 NDUFV2 SFMBT2 PAX6 KCNK17 KLRB1 SPTSSA MKLN1 PASK SERP2 FLT1 DISC1 NRN1 ZNF470 VSIR GAB2 MME CPNE7 HOPX PYHIN1 SHLD1 DEK HMGB3 CLIP1 SUSD6 SOCS6 FKBP5 JAG2 CUL2 MECP2 ZBED2 ANO4 SSPN SCML4 LONRF2 BMP6 PIDD1 CD96 RAB3GAP2 USP51 MTUS1 CEP295 CA10 KLHDC1 SAYSD1 GSTM1 IFITM2 TIGD7 PCDHGB1 TSHZ2 ESR2 VPS26A RAB27B KLF15 PTPN13 FZD10 PSMB3 TNC ID2 KCNH1 CSF2 RBPJ BATF SERPINB8 MAJIN ZNF831 ST8SIA1 NFIB SH2D1A GCNT4 PDE4D PCDHGA8 TRAT1 KCNE3 HAND2 IFI16 PITX3 CTAGE1 ZFP36 FAS AARSD1 LIF RAD23A XKR5 SRGN MMRN1 NEU4 ETV5 ATF7IP JARID2 SPRED2 FADS2 LHX3 PCDHGB7 PLPP5 TRAPPC10 SMAD1 MED12L FGD4 PTAFR RABGAP1L XRCC1 MAP3K8 AFF4 SPAG6 TNFSF11 IGFBP4 PARD3 TFRC ZFYVE9 ZBTB16 KLF7 HMHB1 ETV6 KLF12 GAL3ST2 CMSS1 CLEC16A ASPRV1 TMEM232 KCNS1 SF3B1 PAX2 FAM177A1 BHLHE40 KCNJ2 SP9 ZNF83 DHRS7 RBM20 CIBAR1 ZIC2 CHPF MSI2 IL10RB BCAS4 TMEM200A CPD SNX6 ODF1 C2CD2 BFSP2 GPCPD1 TOX2 RHBDD2 PITPNC1 HOXB13 FEV ZNF175 CCNO MTNR1B SLC36A4 CNOT6L BTBD3 ILDR2 GSPT1 ARHGEF28 MBNL1 TNRC6B P2RX5 CCND1 CTHRC1 PGGHG KCNQ3 RGS1 FAAH2 KIAA1614 CLEC4D EZR KRTAP17-1 SAMHD1 MFHAS1 FADS1 PCDHGA7 RALGPS2 PRDM13 ZNF605 EDN3 TIMP4 ZNF347 CRMP1 PCDHGB5 SCYL1 CCR4 PCDHGA5 DEUP1 MYO1B ASAP1 WWTR1 SPINDOC RNF125 ATP2B4 ITPKA SATB2 RAX CFAP276 LPIN1 CCDC80 NUDT16 SARAF TTC9 CEMIP2 IL6ST AXL PIWIL4 ZNF607 THAP3 ELMO1 GNRH1 ASCL5 CBX8 GABRA6 POLR2K MAN2A2 ZNF879 THADA ISL2 HORMAD2 KIFC3 ADHFE1 PLEKHA5 NCALD ZMYM4 ZNF827 OR6N2 FCGR2A CASS4 ABCC6 RNF138 RABL2A AFDN POU3F2 MAP2K6 ITPKB ZNF19 ARFGEF2 ELOC KCNK5 ARMC12 TMC1 CLNK MAP7 TCN2 ZNRF1 C6orf89 FAM193A ZNF775 SMCO4 PRR5L COPG2 KIFBP SPMIP7 VDAC1 KCNK15 NUP50 BRDT ZNF331 BCOR NFATC2 FAM43A WDR12 MTCL1 MRPL34 CERS6 AFG2A NR3C1 AMFR DUSP29 PPP1R21 SLC35A2 GPR87 PTPN14 PCDHGA11 GALNT1 GPR52 SS18L1 PPARG TERB2 FCGR3A LPP CD84 CLIP4 FBXO43 NLRP3 NOTUM APBB2 DEAF1 NPC1 EPC1 IRF2BP2 CA5A SGPP2 SLC9A4 TP53TG5 ATP6V0A4 KMT5A HOXD9 C3orf52 CAMK2N1 PHTF2 TGFBI SP5 ZC2HC1A EDNRB ZNF878 SLC9A9 PSMA7 SLA NDUFAF6 PTP4A2 SHISA8 MAP2K5 HOXD13 SPSB1 TTLL7 GAS1 LHFPL7 FOXD1 HOOK2 EVX1 IFITM1 MFAP3L SHISA2 KLF4 BCL2L14 SERINC5 ZNF540 PLK2 AGR3 HPD CCT6A PCDHGA1 ZNF32 PANK1 EVI5 CLNS1A TBC1D2B FOXL2NB SRXN1 SLAIN1 PHEX SCRIB RTP5 SEPTIN6 ATP2A2 FYTTD1 RASA1 APOH OLFML3 PCNX2 PLCL2 CIMIP5 MYO1D SLC10A6 P2RY14 TJP2 SSH2 IGSF6 IL7R CCDC18 GPR135 CAPZA2 FOXO1 ST3GAL1 CD200 ZBTB46 KRTAP21-3 TLK1 ICOS CDO1 BICDL1 EVC2 KCNQ5 GIMAP7 HSPH1 LUZP2 CHN1 KANK4 ELAPOR1 S1PR3 ECHDC3 SOX4 GNG4 OSR2 MRPL3 TUBA3D CDKN2A PDGFRL RIMKLB LSR FAM107B XXYLT1 YWHAQ RNF24 ZNF585B IRAG2 IFITM5 IFIT1B ZNF704 RNF216 KCNJ15 ARHGAP26 STK16 CHD1L HOXC4 NAP1L4 TRPS1 SDK1 KCNC3 NID1 IGFL4 PTPN11 KLHL42 NFIC SLC28A3 ABHD15 BDKRB2 ATP1B3 SNX9 MYOM2 KIAA0513 ABCB11 CDYL2 APP CRIM1 TMEM200C MPZL1 MLPH IRX5 HOXA10-HOXA9 EVC CCDC6 PARP11 PDE10A STAG2 GAD1 GLB1 TRAF5 ABCC1 DNAAF11 ALDH7A1 ACTBL2 KSR2 SLAMF6 ARAP2 COL18A1 TSPYL2 CLEC2L SLC25A27 ACVR2A CD40LG JSRP1 PBX4 SMAP2 TBX2 NFIA ASB4 ZNF28 MAMLD1 NCOA7 PRPS2 SYN2 STK4 TRIM32 INPP4B AMACR PARP4 MDM2 SERTAD1 RGS2 RTL6 PRSS16 GADD45G PCDHGB6 RIC1 CRTC3 PDE8B RASL11A ADM2 NECTIN1 SHANK1 ZBED4 TACO1 RHBDD1 SHISA3 LMNTD1 NEIL3 CHIC2 KRABD1 OR2Y1 PRKCH AQP11 AKAP11 TAF4B MTHFD1 MYO3B CDK6 PBLD MAP4K3 SLC25A13 CLPP PGM2L1 PROSER1 CACNA1S TP53BP2 ZNF491 TCF7 HOXA10 DNAI3 SMARCD3 DHCR24 HNRNPLL ZFP30 DOCK5 GSDME MS4A6A SLC7A5 ECEL1 RAP1GDS1 WDR86 SREBF2 SFI1 ZNF568 PTPN20 ANKRD34B SUFU FOXP2 MNDA FZD6 SOX30 DOCK8 TP53INP1 MYO7A ZNF304 CCAR1 FYN PCNX4 ITK LHX2 RMI2 MSRA CD28 IL6R SPINK2 ZNF544 GNAO1 HOXC8 GLUL SNURF CD2 CBL MAN2A1 GOLPH3 EBLN2 SEC11A C9orf72 DDR2 BCAT1 PCDHGB3 FOXC1 ZNF569 ME2 ANKRD44 IQGAP1 PCDHGA4 NLRP6 SPEF2 RTN4IP1 PAK2 ICA1 COL9A2 PPARGC1B TM6SF1 CHST5 EML4 SEMA4D PRORP ARB2A PSME3IP1 HSPA1B HSPA6 ARHGEF3 HOXA11 HHAT C11orf97 MYL3 FAM78B ZNF529 SARDH DPPA2 CLASP1 PRAC1 GCNT2 TFDP2 SLC16A3 RRS1 P4HA2 NPIPA1 CYTH1 CNPY1 ADI1 EIF3J ARL3 WDR7 NOD2 OSBPL8 USP3 MFSD12 ST6GALNAC3 F2RL2 PHACTR2 JHY CENPM BHLHE22 DKC1 SPAAR CBLB GSX2 CD6 CLEC6A PLEKHG2 SS18 WASHC1 KLHL29 SLC2A3 TMEM120A HSF2 RAPGEF6 PCDHGA9 KCNK1 PER1 BAIAP3 LDLRAD4 KIAA1671 FHIP2A ABCB10 ITGB2 ZNF407 HIPK1 CD4 ARID5A CEBPA DPRX JAG1 INSM1 MYCBP2 LDHD ANKRD46 GLUD2 TGIF1 ADORA2B PTK2 POU3F1 ELF2 HOXA9 FBXO34 ELF1 STXBP4 RCOR3 PTGES3L-AARSD1 CD109 VPS13B RIF1 ITGA2 GFOD1 PTPN2
Column: 41467_2026_76101_MOESM6_ESM.xlsx-Tconv_Tfh-name

Paper: PMC13586225 (part 6 of 11)
